Source: Rummagene, which extracts columns of genes from supplementary tables. Genes are given as human symbols even where the study used another organism, and not in the table's order.

Genes (171): FAR2, BECN1, SLC35F4, PLCXD1, ZNF772, PLK5, RINL, PDE4A, XIAP, HRK, ATP2B3, WDR76, AFG3L2, ULK3, SYNJ1, ZNF91, WDR45, TDRD12, SOHLH2, FASN, VPREB3, NUP88, MEIOC, CACNG7, SMARCA4, KRT18, ZNF875, RASL10A, UPB1, NOP56, BEGAIN, C19orf73, FBXL20, ZNF821, TTPAL, ZNF574, LONP2, SAMD14, STK26, RHOV, ZDHHC15, MSL3, RRP1B, CORO2B, CHMP1B, CDR2, RTN4RL1, NDUFAF5, ARHGAP44, ADORA2A, CDC25B, CELF5, MXRA7, TCEA2, ZFP64, VAT1, AP1G2, EIF5, ZNF28, CENPV, SNAP25, FAM161B, UCHL3, NXPH3, LTBP4, PACSIN2, ZNF829, PRKACA, SEC23A, CACNG4, ABR, PTGIS, PNMA3, ASB7, UNC79, NHS, CDH7, RTL8C, NCAM2, GJD2, CDH22, FLOT2, UBE2G1, ZFYVE1, CKMT1A, LONP1, RBM11, TRMT6, MOCS3, PEX26, CCDC106, CX3CL1, CCDC47, GLOD4, CAMKK1, SYNDIG1, TVP23B, SLC43A2, TMEM62, TRAPPC6B, SS18L1, PNCK, QTGAL, ZCCHC3, ORC6, RITA1, ZNF681, DAAM1, PKD1, FOSB, FLYWCH1, THOC5, SLC9A5, NSF, UNKL, TPX2, TMEM185A, NUDT15, NAA20, SHISA9, SV2B, IFT38, SUMO3, PORCN, PKNOX1, ZNF512B, ACTR5, HPRT1, ADAMTS5, RTN1, SIX4, SEC14L4, ZKSCAN2, MYPOP, APPBP2, SLX9, CIC, WFDC1, RUSF1, SCO1, TRPM2, LOC122526780, KLF16, NIPSNAP1, EPN1, RMI2, NBEA, LEO1, UBE2I, RAI1, DCTN5, SSTR2, TIMM50, DDRGK1, TEF, CBX7, SNPH, MTHFD1, AURKA, KREMEN1, LIAT1, RHOT1, ERICH6B, APC2, NUP50, GPRASP1, SPIRE2, BAIAP2, ZNF597, CTIF, GSS
Column: elife-70779-fig8-data2.xlsx-Raw_enrichment_results-Unnamed_1279
Caption: of the adjusted p-value of each term. See also Figure 8—source data 1 and **Figure 8—source data 2**  Enrichment results of the genes in the consensus module (colored ‘turquoise’)

Genes (171): SIPA1L3, SCML2, SNN, BAIAP3, FLRT3, VPS53, MAPK6, SEC14L6, ATP2A3, FRMPD4, SIAH3, APMAP, ZNF549, NUMBL, FNDC3A, CYP24A1, JPH4, TCF25, NLRC3, TRMT61A, GPRASP2, FZR1, ADARB1, ZNF287, MRTFB, FAM117A, CDIN1, VPS18, MPPE1, RTN2, KCNG1, PSMD11, COQ6, NRSN2, TUBA8, MMP24, CHP2, JKAMP, BCAS3, SYNGR1, CACNG1, ADGRL1, ZBTB25, MLLT1, RPAIN, CLCN7, FBXO27, NF2, DCAF12L2, TRIM69, ADAMTS5, INSM1, TTLL1, ASMT, MAB21L1, ISM1, LIPG, AP1B1, UPB1, ADCYAP1, KREMEN2, SELENOV, DLK1, SLX9, DNAJC28, CDKN2D, DHRS13, N4BP1, JMJD6, ADAM11, PLBD2, DUSP3, ASB2, BMP2, DEDD2, RTL8B, SIRPB1, MEAK7, DESI1, ARMH4, SPRYD3, CD99L2, MAGIX, ZNF331, SEH1L, CSNK1G2, PTGES3L, NEUROD2, HS6ST2, ARHGDIG, PTPRA, SUMO3, LOC102724594, SAMD10, MED31, DPH1, CSNK1D, PLK5, GH1, ATRX, TOM1L2, REXO1, FSCN2, FAAP24, HS3ST2, HSD11B2, ZNF726, SIX4, SLC38A6, HDIP1, CCNA1, KRABD5, B4GALT5, ELAC2, WDR76, POLR3F, CSTF1, EPN1, PANK2, PSMC4, HS3ST4, ZNF875, PAFAH1B3, SACK1G, FAM219B, SIRAL2, HEMK2, NOVA2, CCNDBP1, TP53RK, RAB26, DNAAF9, ZNF569, TMTC1, SERINC3, PPFIA3, ST8SIA2, SPNS2, MRM3, ADPRM, NIPSNAP1, LMO7, SMIM10L2B, RIOX1, RILP, ZNF582, SGSM1, CRK, COG1, NRIP1, TMX3, CACNG8, PDZD4, FBXW8, PNMA6A, WNT3, PSMD7, FBXO33, PPP1R16B, TRAPPC6B, HRH3, XKR7, PNCK, PDXK, SPC24, PPP1R9B, IFT38, ZNF675, EBP, ADORA2A, CIAPIN1
Column: elife-70779-fig8-data2.xlsx-Raw_enrichment_results-Unnamed_1280
Caption: of the adjusted p-value of each term. See also Figure 8—source data 1 and **Figure 8—source data 2**  Enrichment results of the genes in the consensus module (colored ‘turquoise’)

Genes (172): OPA3, MYO5B, SLC43A2, ZNRF1, TM9SF4, MPP3, LRFN5, CHAC1, KPNA2, SLC38A6, PRKCB, SORD, LRFN1, SLC35E4, TESC, ARSL, CDKL5, DOK4, TXNDC11, RTL1, KAT7, ZNF526, RPP25, LPIN2, SPRING1, NAPB, USP25, PSPN, GNRH2, MACROD2, EGLN2, ATRN, ZNF416, GEMIN4, RBM11, KBTBD6, PCBP3, RWDD2B, B9D1, PRKCG, DOK5, ZNF667, CAPRIN2, MEIS2, SMIM10L2A, RBBP9, TMEM191B, PCSK2, AKAP5, CDK5R1, RTN1, IGFL4, BEX1, SUCLA2, ZSCAN29, CABLES2, ZNF681, TMEM145, ARHGDIA, CBLN1, UPB1, GART, CDADC1, PGAP3, MAPK8IP3, BTBD2, PRPS2, CABP7, SCAF1, DYRK1B, PNCK, CCDC144A, MYBBP1A, RNMT, DHRS2, FBXO33, ATP9A, SIPA1L3, UNKL, NF2, SLX4, MCAT, FOXK2, ZSCAN5B, USP31, MFSD12, DOK6, C17orf100, TBC1D25, SPATA2, PKMYT1, GPATCH1, PKIG, TOP1, OTUB2, DACT1, USP10, ZNF570, UQCC1, RPRML, KDM8, GPC3, COX10, RUNDC1, SULF2, MC1R, RAB37, ATP6V0D1, C19orf12, PYGB, VPS35, GIT1, LRRC37A3, GABRQ, TCEA2, SIRPA, TOM1L1, DUOX2, BAG5, ITFG1, PARN, BCL2L10, GRK3, CACNA1F, FAM174B, NEFH, RPS6KA6, TMX4, KLF16, L1CAM, FAM209B, WDR88, UTP14A, GID4, TIMM22, GATD3, TRIM69, PGAP6, MEI1, RNF24, LIN52, MGAT5B, REXO1, GLG1, ZNF546, METTL2A, AFG3L2, PITPNM3, MYCBP2, GTSE1, PDZD4, ADARB1, DCLK1, MGAT3, MAP2K4, SMIM10L2B, CDC50B, ACOT4, SRXN1, UBE2G1, CARM1, IGFBP6, SLX9, MBOAT7, RPA1, RAB3D, EFTUD2, SGSM2, GLCE, DPF1, CASKIN1, AKAP8
Column: elife-70779-fig8-data2.xlsx-Raw_enrichment_results-Unnamed_1281
Caption: of the adjusted p-value of each term. See also Figure 8—source data 1 and **Figure 8—source data 2**  Enrichment results of the genes in the consensus module (colored ‘turquoise’)

Genes (171): ZNF726, SGSM1, AP3D1, KIAA0753, VAT1, CDC50B, OBI1, ADRA1D, PIP5K1C, ASIC2, TUBGCP4, CACNG3, MNT, SPNS2, RNF112, PCBP3, CARMIL3, HSP90AA1, QPCTL, ARHGAP44, SPAG4, ARSG, GSG1L, OPRL1, ASGR1, CRK, GINS1, ZIK1, MLST8, CHP1, CACNG7, WDR88, ALOX15, SIX4, CARMIL2, TMC2, KCNB1, CD226, LRP3, CCDC157, NLGN4X, BFSP1, CCT8, SEC23B, NCAM2, SLC25A41, ZNF793, PRMT1, GNB5, AVP, SREBF2, PDXDC1, DGCR6, SHF, SYNDIG1, DRG2, TTLL12, PPP1R13B, TRAPPC2, THOC5, DCC, CBLN4, KATNB1, ZFP28, SORD, DUOX2, ESCO1, KPNB1, LRFN5, L1CAM, FANCM, SLC5A3, ACBD4, ADARB1, FHL1, ADNP, SCRT2, ZC3H7A, SMIM10L2A, AKAIN1, RILP, CYP2A7, PITPNB, ZNRF1, PHKB, SYNDIG1L, NUDT15, PLCB1, HPRT1, PDZD4, TLK2, KBTBD7, RAB11FIP3, CCNE1, KAT14, TUBB3, PNMA8C, CLDN6, PSMD3, RNFT2, COL6A1, C20orf203, LRRC49, SLC35A2, SELENOV, SCAMP5, LENG9, MMD, DENND5B, PDHA1, HDX, NSDHL, PNMA1, CLCN7, GSE1, HS3ST3B1, CSNK1G2, SPTB, MYG1, SEH1L, WIZ, PPP1R3F, ADISSP, PMEPA1, TBCD, NRIP1, MPP2, PSMC4, KCTD2, FBXO21, YIPF2, ZFP1, MEGF8, ORC6, DDX24, CFAP410, ASPHD2, SYT16, KLF16, GID8, HEATR3, PGS1, ITGA3, CACNA1I, YWHAB, ZNF667, EARS2, ZNF780B, DAAM1, CABP7, MAFG, KPNA3, CORO6, FAHD1, RTN4RL1, CACNG4, ZFP64, CERK, TRAP1, ARHGAP36, SPRED1, PTPRT, SPINT2, PAFAH1B3, ABR, OSBP2, DNASE1L1, LRRC28, SOHLH2, PLD6, PLPPR2
Column: elife-70779-fig8-data2.xlsx-Raw_enrichment_results-Unnamed_1282
Caption: of the adjusted p-value of each term. See also Figure 8—source data 1 and **Figure 8—source data 2**  Enrichment results of the genes in the consensus module (colored ‘turquoise’)

Genes (172): GRIK1, SLC43A2, MAPK8IP3, ADSL, DLEU7, HEXIM1, ZNF286A, UBOX5, TMEM132E, DLG4, LTBP2, ZNF780B, EPB41L3, CHAF1B, SLC25A23, BICDL2, LILRB5, NOP56, PARD6A, USB1, NLRP2, ELAVL3, MDGA2, PRNP, AFG2B, RAB22A, ZKSCAN2, MN1, FANCM, MEIOB, PGP, TP53BP1, GGN, ZNF470, ARMC7, B4GALT5, JKAMP, ZNF711, ARL4D, SLC47A1, HS3ST3B1, LAMP5, PHLDB3, RNMT, CCDC157, ATP9A, DUOX2, ADCY9, CPNE6, ARSG, AP1M1, SLC38A6, NIPSNAP1, TAFA5, TBKBP1, CDC25B, MYO5A, SRSF6, NANP, NDFIP2, TRPM2, SLC35D4, NOG, CHRNA4, TNFRSF13C, MTRF1, ZNF780A, XBP1, FAM110A, SH3KBP1, AMN1, ZNF839, DEF8, VSTM2B, ZNF530, FTCD, SLC9A6, RASGRP1, RTF1, RPA1, N4BP1, CATSPERG, KCNS1, CSNK1G2, KAT14, GRK3, LYSMD4, TIMM29, CBLN2, PNMA8B, LOC122526780, HDIP1, CPT1C, ZNF410, SGSM2, CYP24A1, RNF128, TOX3, EFCAB5, EIF4ENIF1, NOS1, CYB561, LSM12, SBK1, RAB15, AURKA, PIM2, ADAMTS5, THAP10, ATP6AP1, RRN3, SSTR2, FNDC3A, L1CAM, RNF215, HRK, STS, PHF20, MTHFD1, CORO7, CCNA1, ZNF540, PPP4R4, MPPED1, LDOC1, MYO15A, PCNT, AP1S2, QTGAL, EID2B, NAA20, GPI, SUMO3, MBD2, FLCN, ZFP1, TIMP2, CLCN5, ZFP28, DGCR2, MSL1, BTBD2, UBFD1, PNMA3, JSRP1, TDRD9, USP25, RSL1D1, TJP3, ADAT1, PYGB, C16orf95, TSHZ3, RAP1GAP2, PRR19, UBL4A, CALCOCO1, PIGQ, POLR3F, SYT16, GLTPD2, PABIR2, B9D2, DMWD, MYADML2, DNMT3B, FBXO22, PDK2, ALOX15, LOC102724594, CRK, STK26
Column: elife-70779-fig8-data2.xlsx-Raw_enrichment_results-Unnamed_1283
Caption: of the adjusted p-value of each term. See also Figure 8—source data 1 and **Figure 8—source data 2**  Enrichment results of the genes in the consensus module (colored ‘turquoise’)

Genes (168): RTN1, MCHR1, DUSP3, NRG4, NOTUM, DNAAF2, SULT1A2, ZNF780A, RILP, ARPP19, EPB41L1, PAK3, G6PD, PTPRA, FASTKD5, KSR2, MAP1LC3A, CERS3, RTN4RL1, LIG3, ZNF519, PEG3, TMEM145, SMIM45, GDI1, CDIP1, IL17RA, CSTF1, SLC23A2, FSIP1, MAP7D2, GPC3, EPS15L1, GPHN, HEXIM2, CANT1, TTC9B, GP6, CDADC1, CORO7, EDN3, AP5S1, RASL10A, SPATC1L, SSTR2, CDC50B, PAK5, CDYL2, MNT, YBX2, BMERB1, SLC43A2, AP3D1, CBLN1, LPIN2, MED31, NF1, ZNF134, CALM3, MAGEC3, FAHD1, SLC30A4, GLTPD2, GSPT1, SLC25A15, KDM8, MMP15, TMEM200C, ALKBH5, SLITRK1, MTHFD1, CBX5, VWA8, SYAP1, ZFP64, OTUD5, ADARB1, FAM161B, ZNF653, DEPDC5, PNPLA5, ASPG, ITPKA, TIAM1, ZBTB25, CRB3, CHM, SPRED3, ZNF213, MRPL10, SEC23B, MATK, PNMA6F, PSMC4, EEF1A2, TUNAR, TPX2, RNPS1, AFG2B, ST8SIA3, MED9, ANKRD27, RNASEH2B, AKAP10, LINGO3, CABP7, SMARCA4, SIM2, VAT1L, RNF215, P2RX5, GFOD2, NCAM2, ALG12, PIGT, MCF2, BICD1, SHROOM2, SAMD14, XBP1, TTC19, NETO1, NANP, COG1, POLR3F, GSPT2, AP2A1, MYPOP, RAPGEFL1, GRB2, DCTN5, DGKE, SEZ6L, NRIP1, PPIP5K1, LENG9, RTL8B, FBXW8, L3MBTL1, DOK5, TMEM74B, ATP1A3, SEC14L4, SYNGR3, AREL1, C19orf12, SMIM17, MINK1, RMC1, SUMO3, BCAS4, DCAF11, GGN, NETO2, CLTCL1, ACE, FBXO31, RPGRIP1L, G6PC3, CFAP61, ZNF575, NR2E3, NF2, RAB40C, AMN, PDCD2L, MDGA2, DNASE1L1
Column: elife-70779-fig8-data2.xlsx-Raw_enrichment_results-Unnamed_1284
Caption: of the adjusted p-value of each term. See also Figure 8—source data 1 and **Figure 8—source data 2**  Enrichment results of the genes in the consensus module (colored ‘turquoise’)

Genes (171): SLX9, C17orf107, RPA1, PANK2, CCNE1, CCDC157, MPP2, CHP2, KREMEN1, EIF2S1, RAB37, LBHD2, SENP8, CDYL2, RFPL2, USP25, ZFP92, DNAJC5, SLITRK4, FAAP24, TFE3, DGKH, RAI1, LTK, SYNGR3, CLCN4, PPP1R9B, KLHDC2, DACT3, JPH3, GNRH2, TMEM35A, SIX4, ATP6AP1, GPR176, SPC24, ASPHD2, MEGF8, ABCA3, ZFR2, ABCC1, DYRK1A, COG1, EVPL, MAP3K10, NTHL1, FMNL1, RFC5, ISM1, ESCO1, RILP, C14orf132, SMIM10L2B, ZNF181, CFAP20, PHKB, GGT7, TPX2, PNPLA3, IKBKG, CAMKK1, TESC, CTXN2, MIEF2, RTL8C, RBFOX3, USP22, DCX, KBTBD6, RRP7A, TMPRSS9, NEFH, RYR1, JSRP1, MAGED1, ATF5, TOX2, ZNF546, MINK1, APP, SEPTIN5, HDAC5, DBNDD1, CDS2, SLC25A17, SPRED3, NLRP2, UNC13C, AKAP5, SEC23B, SIRPA, EIF1AX, COQ6, ZNF407, SLC24A3, PPP1R12C, RAD51D, PCBP3, WFDC2, SLITRK5, CABP7, NEDD4L, ANKRD29, PCNT, TSHZ2, DLGAP4, ARHGAP28, MTHFD1, THAP11, HEATR3, MAGEC3, INSM1, NEURL4, MGRN1, PAFAH1B1, LSM14B, UBL4A, PNPO, TMEM266, AHNAK2, PDE1B, LZTS3, CENPN, DPH1, RHBDL1, NOVA2, XKR7, FTO, DNAJA3, COPS2, CKMT1B, ACYP1, INTS6, GSG1L, DNAAF2, TUBB4A, SLC35E4, SHISA9, RAC3, C17orf100, AKAP1, EIF3C, ZNF551, IPO4, SEC14L4, TMEM121B, KPNA3, KCNH6, HUNK, AKAIN1, ZNF772, ADNP, SLC30A4, RAE1, CENPV, ZNF835, WIPF2, MOV10L1, ZNF30, SIPA1L3, ZNF263, PLD3, ZBTB25, DNM1L, ASB7, RBBP7, DEDD2, XRCC1, LRRC37B, ECSIT, MED26
Column: elife-70779-fig8-data2.xlsx-Raw_enrichment_results-Unnamed_1285
Caption: of the adjusted p-value of each term. See also Figure 8—source data 1 and **Figure 8—source data 2**  Enrichment results of the genes in the consensus module (colored ‘turquoise’)

Genes (169): PANX2, NAA20, ATP2A3, HPS4, ZNF441, NLGN2, ZNF154, STRN4, TVP23B, GALR2, CSNK2A2, STK35, TUBA8, EPN3, GLYR1, EDC4, MIS18A, PPP1R1A, AVP, PEG3, HCCS, PARP6, SYT5, MCOLN1, ADARB1, GPATCH1, DUT, RNF152, ATCAY, DUS1L, COL6A1, RPA1, RAB22A, RAP1GAP2, TTC9B, DKC1, B3GALT5, IGFL4, TASP1, GMPR2, ZNF526, TAOK3, CBX8, CHGB, DLG4, SLC35E4, SLC9A6, SYNDIG1, TMEM38A, ZNF473, GNAO1, SBK1, THOC5, GLA, SGSM2, MYZAP, JAG2, PRKCB, CCDC120, MAP3K14, TRMT61A, EIF2AK4, WDR24, RAB3D, IRGQ, SLC38A6, IL17RA, OSBP2, PTGR3, SLITRK4, ADAMTS5, AKAP5, TIGD7, PLD6, FBXO21, G6PD, REPS2, CCDC157, TMEM200C, DPF1, CDIP1, ATXN7L3, DTWD1, ZNF780B, ANKRD27, TTC39C, ACOT8, MOCS3, ESRRB, PEAK1, SPTB, SYN3, SS18L1, KCNJ12, CYP24A1, ATP7B, GP6, TRPC5, RTN4RL1, LINGO3, VCPKMT, NDRG3, LTBP4, EPX, CCNF, TM2D3, KLHDC4, SAMD10, CAPN12, KRT23, RHBDL3, PARVB, AKAP11, BOLA2, ZBTB25, C17orf107, RPAP1, NCAM2, LONP2, CCDC47, CMIP, ZNF549, CCDC144A, PNCK, DLEU7, MRTFB, AFF2, STRC, CNKSR2, LIN52, FXYD7, NTHL1, KBTBD7, RMC1, GSS, MCAT, LSM12, YARS2, CENPN, SMIM10L2B, ARVCF, RAB37, PKD1, RNF24, TMEM229B, KLHDC2, XKR7, FADS6, ST13, GNG7, TOM1L2, TOX3, CTXN2, GSKIP, PHOSPHO1, CNFN, GDAP1L1, DCT, TM9SF4, VAPB, RASL10B, CAMTA2, GDI1, PEX26, DOC2B, PTPRM, RASL10A, DDRGK1, MAGED4B
Column: elife-70779-fig8-data2.xlsx-Raw_enrichment_results-Unnamed_1286
Caption: of the adjusted p-value of each term. See also Figure 8—source data 1 and **Figure 8—source data 2**  Enrichment results of the genes in the consensus module (colored ‘turquoise’)

Genes (167): CELF6, PDZD4, TUBA8, IKBKG, HRH3, ARMCX3, PKP2, KRT17, RAB12, URB1, NNAT, TDRD12, PCNT, ADRA1D, ZIK1, RAB26, ESYT1, CDKL1, SHISAL1, RWDD2B, LYPD5, FKRP, KCTD2, PNMA8B, TMX3, HIPK4, CBX4, SERINC3, CATSPERG, PARN, CRNKL1, RPGRIP1L, SLC27A2, ENOX1, NOS2, MN1, ANKRD29, MNT, GPI, CCNP, CDC50B, AP1B1, CAMSAP3, DMKN, HNRNPL, NHS, RNF215, SLC12A1, VRK1, RDH13, AURKA, SYNJ1, DNMT3B, DENND6B, KLHL34, ALDH1A2, G6PC3, FLCN, LINGO1, XRCC1, ALG11, PSMD11, UBOX5, CACNA1G, NUMBL, TANGO2, GALK2, FADS6, KIF3B, AMFR, ARHGDIG, UBL4A, NDUFAF5, CRHR1, CDH13, RNASEH2B, OSBP2, ARG2, ATP9A, DZIP1, ZNF304, CKMT1A, DPH1, VPS53, CACNG3, IDS, NMRK2, SCN4A, VAPB, CCL3, RANGAP1, P2RX5, NOP56, TGM1, TMEM191B, UQCC1, TAF4B, FAM171A2, MAGIX, BAG5, RAB15, PPP6R1, TSPOAP1, SACK1G, CFAP61, APMAP, APP, VCPKMT, GNAS, FASN, PKD1, LRRC57, RNF157, NAGPA, GSK3A, GALR1, KCNC3, NUDT14, NXPH3, PLPPR2, HTR2C, HSFX1, CMIP, SLC35G6, EIF3C, ZNF671, SUDS3, NIPSNAP1, FBXL16, CTU2, ZNF69, NOS1, DDX28, SYNDIG1L, LARGE1, IRF2BPL, TEDC2, PNPLA5, OR2C1, DRG1, GINS3, THOP1, FAM156A, TMPRSS9, ZSWIM3, PLD6, PRDM15, GID4, RTN4RL1, NPIPA7, MSL3, SMIM10L2A, AKAP5, MGRN1, SPTB, MTRF1, TCEA2, N4BP1, YBX2, BUB1B, DNAAF9, ZFP3, TRMT6, FGF13, UBE2G1, SIN3B, SULT1A4
Column: elife-70779-fig8-data2.xlsx-Raw_enrichment_results-Unnamed_1287
Caption: of the adjusted p-value of each term. See also Figure 8—source data 1 and **Figure 8—source data 2**  Enrichment results of the genes in the consensus module (colored ‘turquoise’)

Genes (173): TBC1D24, RAB15, RAI1, DOK6, ZNF749, NPIPA9, TUBA8, NUP50, ZNF587B, NECAB2, EEF2, PRPSAP1, MTCL1, DISP2, B9D2, ZNF222, BTBD6, NSDHL, NDRG4, RABGGTA, ATRN, BEX5, PPP1R13B, NUP88, KLHL13, MPP1, ZNF878, CASKIN1, B9D1, NEURL4, RALBP1, GGNBP2, OPRL1, RAB26, HAP1, ZNF181, VSTM2L, GABPB1, GNG7, KIF21A, SPOP, MBTPS2, GNAS, PPP1R12C, DPH1, LTBP2, IL11, PITPNB, BCL11B, RORA, GDI1, PRNP, ZC3H7B, POLR2A, SBF1, CA10, SERP2, ELAVL3, CIC, PAFAH1B1, SYNJ1, CDH13, NUDT21, SPNS2, CDT1, TOM1, EDN3, ZKSCAN2, NECAB3, ZNF174, KSR2, CDKL1, INTS6, DKC1, DGCR6, MTHFD1, RINL, INPP5J, MAP1LC3A, FLCN, MEIOC, ARL17A, RNF41, TMEM121B, AFF2, CFAP61, TMEM191B, VWA8, MAZ, ASPDH, ASIC2, HAUS2, BOLA2, FASTKD5, OCEL1, CLEC4G, DUT, ZFP64, ZNF134, GPHN, UPK1A, NPIPA2, RGS9, HDAC5, TBC1D16, ARHGAP35, WDR76, G6PD, ALG1, PHF20, IDH3A, ADAMTS5, SPTB, ZNF554, CKAP2, ESRP2, RTN4R, KCTD1, DDX3Y, PISD, GEMIN4, FTO, MTMR4, CBLN1, RAI2, PYGB, ARIH1, CD99L2, FGF13, SEC14L4, CIPC, HS6ST3, HIPK4, TCP10L, TIAM1, MACROD2, CALM3, NAPB, RYR1, IFNAR1, PGAP6, SGSM2, RDH11, ARMC7, SLC37A1, DRG2, GNG13, SAMM50, GLYR1, LRRN4, FRMPD4, EIF4ENIF1, KCNG2, FAAP24, CTSA, PKIG, JPT1, TTC39C, CSTF1, NLK, DTWD1, SYP, PTPRA, SRRM4, CAMKK1, NIPSNAP1, FGD1, GID8, SPTBN4, NF2, CSNK1D, ATL1, IRGQ
Column: elife-70779-fig8-data2.xlsx-Raw_enrichment_results-Unnamed_1288
Caption: of the adjusted p-value of each term. See also Figure 8—source data 1 and **Figure 8—source data 2**  Enrichment results of the genes in the consensus module (colored ‘turquoise’)

Genes (169): NIN, DIRAS1, VAPA, ABCD2, SLC27A2, ATP6V0C, KNSTRN, PISD, GPATCH1, FOXK2, ALOX15, NSF, CIT, SCML2, FBXO27, PROSER3, ZDHHC22, ZNF814, GLOD4, TMSB15A, INSM1, SYNJ1, BBS4, BABAM1, PPM1E, COPS2, FLRT3, VN1R1, HROB, ADAM11, TMEM97, CABP7, SPTBN4, DGKH, CABYR, BMP2, LZTS3, CDH2, XBP1, NPIPB12, HEMK2, DGCR6, GDE1, ATP2A3, CRIP2, GRIK5, ANKRD52, RPAIN, LSM14B, TOM1L2, RBFOX1, TMEM272, TMEM132E, NAGPA, MAP1LC3A, TNK1, NSDHL, ZNF57, KCNK15, NOMO1, GRB2, SGSH, LYPD5, UBE2O, SYT5, OGFOD1, ZNF335, SLC66A2, TMEM62, PLA2G15, RTL6, DGCR2, ACLY, CASKIN1, GGT7, DACT3, MPP1, HEATR3, FAM117A, DNAJA4, OXGR1, TGFBR3L, CES5A, CHRNA4, MNT, RAB11FIP3, PRPS2, UBL4A, UBE2S, CBLN2, DHRS11, EIF2S1, TDRD9, GOT2, ZNF30, BRCC3, CACNG5, NDRG3, MAPK8IP2, EDN3, DNAJC28, PNMA3, PRR14L, IKBKG, HS3ST4, TRIM69, ADISSP, DMXL2, PGRMC1, CBFA2T3, RAP1GAP2, JPT1, SGSM2, TTI1, HNRNPL, RALBP1, PRRT2, ZBTB25, PAFAH1B3, NOP9, ACTN1, TOM1L1, CLCN5, NECAB2, AREL1, ZNF154, HUNK, ZBTB7A, MLST8, PKNOX1, MAGED2, SYNDIG1, RFC5, ZNF597, TEF, LDOC1, LRRC4B, DRG1, SLC35E4, SCARF2, DHPS, ERICH6B, RASD2, MBTPS1, TLN2, SLC47A1, LTBP4, GPX2, IDS, GTSE1, SLC23A2, CCDC157, GPHN, DOK5, NANP, CACNA1H, ZNF653, CYP46A1, PEX26, ACOT9, FAM209B, LOC102724594, ZNF285, NPAS1, ATL1, SENP3, ALKBH5, SUGT1, MED9
Column: elife-70779-fig8-data2.xlsx-Raw_enrichment_results-Unnamed_1289
Caption: of the adjusted p-value of each term. See also Figure 8—source data 1 and **Figure 8—source data 2**  Enrichment results of the genes in the consensus module (colored ‘turquoise’)

Genes (168): RTBDN, PIGQ, ACYP1, KREMEN1, EML1, GART, NYNRIN, SIAH3, LRFN1, CCT8, DSN1, MMP24, BRCC3, VAPA, GLTPD2, ZNF772, GABRQ, PITPNM3, DEPDC5, SORD, RAI1, KLHL22, BBC3, ZNF385C, AKAP5, GABPB1, DTWD1, P2RX5, HCN4, AKAP11, COX11, RAE1, SLC2A13, NAPB, RAP2A, ANKRD24, WSB2, CRABP1, U2AF1, RINL, ASB16, NETO1, RAB15, CCDC157, SLC32A1, TRIM37, RAP1GAP2, NUP50, TMLHE, MRM1, GID4, DNAJC28, ZNF180, GPRASP1, TPM1, DGCR2, CS, PDXDC1, ZNF778, MRM3, DDA1, HSDL1, ENTPD6, CHGB, RAB40B, PGP, CLTCL1, RBFA, MLST8, CERK, NPHS1, SNAPC2, PNMA3, NUP93, CDH8, TRO, CCDC106, BAHD1, EIF2S3, OSBP2, CNMD, EIF4ENIF1, FXR2, LSM14B, RIMS4, GNAO1, TRAPPC2, MIS18A, TOX3, STRN4, GGA3, MAZ, TEDC1, EIF2S1, SLC7A6, G6PD, MMP24OS, KAT7, NUDT10, MIEF2, LTBP4, SHANK3, NUMBL, UBE2G1, CDH22, IDS, PLCB1, MNT, KLK5, LRP3, PDPK1, ASPG, ZNF574, MBTPS1, EFTUD2, METTL22, TUBA8, DESI1, NIN, KDM8, PNMA6A, UPK1A, ATRN, NGB, LYSMD2, SEPTIN6, ZNF77, ATP7B, DDRGK1, EVPL, LIG3, SS18L1, CACNG4, CDIPT, BICDL1, SLC26A11, CCNDBP1, FAM209B, ZNF222, THOP1, ALG1, IFT38, ABHD12B, GALNT16, SARM1, RBM11, PPP6R1, BFSP1, DHPS, WNT3, NAPG, TMEM229B, PRR19, CDKL5, AKAP10, TAF4B, CYGB, KCNQ2, TPSB2, ZSCAN1, SSTR3, MCTS2, ZNF671, CDC25B, REXO5, RNF215, B4GALT6, NLGN2
Column: elife-70779-fig8-data2.xlsx-Raw_enrichment_results-Unnamed_1290
Caption: of the adjusted p-value of each term. See also Figure 8—source data 1 and **Figure 8—source data 2**  Enrichment results of the genes in the consensus module (colored ‘turquoise’)

Genes (170): MED31, ZNF549, TAOK3, NSDHL, RASL10A, AP5S1, DUOX2, DMXL2, SPTB, AMFR, FBXW9, MAGEH1, ZSCAN29, ARL2BP, MEIS3, NPTN, TIMM50, GNB1L, RNF215, EGLN2, SHBG, NLRC3, ACBD4, TMUB2, SHD, NRIP1, NAPG, TRIM9, BRSK1, RPRML, HSDL1, TOM1L2, PGP, BEAN1, CPNE7, TMEM229B, UPF3B, PCDH8, ZNF223, PNMA6F, SLC35G6, NUMBL, PI4KA, SEC14L6, SPAG4, YWHAH, ENOX1, PYGB, RPGRIP1L, TMEM145, CA12, MIP, SMG8, P2RX5, PNMA6A, TMEM185A, PDK3, MYO15A, TAFA5, GRB2, CHRNA3, ZNF556, PVR, STXBP6, SLC5A3, GPI, DEGS2, GPHN, SYNDIG1, AP1S2, LRRK2, ESRRB, PRMT7, SLC27A2, TIAM1, SYNE4, ADISSP, SPRY3, YWHAB, ZFY, ZNF544, ZNF814, KLK7, URB1, ACR, EEF1A2, TLE6, HLF, CHMP1B, SUCLA2, PTGR3, ELFN2, POLR3F, DNAAF9, SRC, CCDC32, KIRREL2, KCTD1, TMED8, ADAD2, CTXN1, RAB40C, RAB22A, GTSE1, NIPA2, TIMM22, IKBKG, ZNF554, EPN1, GTPBP3, ITGA3, GSG1L, ANKEF1, GAREM1, METTL22, RNPS1, GALR2, SPNS2, ABAT, RAB35, ARSG, BMP2, UBE2I, GPRASP3, ALG11, SEZ6L2, TMOD2, NUDT11, KCNH4, SLC39A9, TBCD, SS18L1, CLTCL1, TVP23B, DEPDC5, ACTR5, MAST1, DEDD2, MINK1, ABHD12B, DRG1, PDXK, PDHA1, RAD51D, USP22, KIAA0753, ZG16B, PRRT2, CABLES2, ARG2, SREBF2, UQCC1, RAB39B, PAFAH1B1, IPO5, TMEM191B, GART, TP53RK, FKRP, DUSP14, LDAF1, TPX2, ENDOV, PMEPA1, LRFN3, RRN3, JMJD6, ADNP2, CAMKK1, TMEM179
Column: elife-70779-fig8-data2.xlsx-Raw_enrichment_results-Unnamed_1291
Caption: of the adjusted p-value of each term. See also Figure 8—source data 1 and **Figure 8—source data 2**  Enrichment results of the genes in the consensus module (colored ‘turquoise’)

Genes (169): ISM1, UBQLN2, PLEKHD1, SLX4, AHNAK2, SULF2, PDK2, HRH3, TBC1D3L, PPP1R16B, XKR7, SMPD3, C2CD4C, TBC1D22A, CAMKK1, SSTR2, NPIPA5, HEXIM1, CAMTA2, SACK1G, GABPB1, TRIM9, RNF157, ADAMTS10, TOMM34, KPTN, RDH11, FTO, ZNF526, NOVA1, ZNF181, NIPSNAP1, ATP2B3, NUDT21, IRF2BPL, UNC119, ATP2A3, VSTM2L, DKC1, TOMM40, ZFY, NUDT15, EIF2S1, DLGAP4, EIF3L, SLC5A3, UNC13A, AFG3L2, FARSA, ERVK3-1, ZSCAN1, TMLHE, RPUSD2, CHAF1B, GSPT2, AP2B1, KCTD13, MFSD11, KCNG2, TLE5, EGLN2, SYAP1, CDH2, ALKBH5, RAP1GAP2, ALKBH6, MYBBP1A, CD276, GINS1, CDIPT, RNF113A, CNTN1, NPTX1, CX3CL1, ANKRD34C, PNMA3, CRK, SNAP29, LRFN3, ASMTL, SEPTIN5, RFPL2, CRYM, YWHAH, SPRYD4, RNPS1, BEX1, GDPD1, SLC35E4, POLR2A, SBK1, HERC1, FLYWCH1, CDC25B, IL11, CYP2A6, EFNB3, TMEM186, STK24, ATXN7L3, TUBGCP5, BAIAP3, MMD, MEGF8, KCNJ12, RTL10, MEAK7, LEO1, GNAS, TXNDC16, ALG12, DGCR6, RAB22A, PCDH20, LOC122526780, SIRT4, SIM2, EID2B, WARS1, NPAS1, CKAP2, ADAD2, SELENOV, QTGAL, GID8, HSFX1, AFG2B, ABCA3, USP25, GID4, FSD1, SAMD15, SUDS3, SPAG4, KPNB1, CMTM1, TAB3, SYNE4, GPX2, ZNF57, PRR14L, COASY, PANK2, SEC14L4, TNPO2, SYNJ1, ENTPD6, SPATA2L, ZSCAN5B, PLCB1, KLK10, LYSMD2, EVPL, SH3KBP1, HUNK, ABAT, SERP2, TUBGCP4, GATD3, ZNF416, GNAL, NOL4, ARG2, STMN3, RHBDL1, TNFRSF13C, C17orf100, ZNF285, NAA20
Column: elife-70779-fig8-data2.xlsx-Raw_enrichment_results-Unnamed_1292
Caption: of the adjusted p-value of each term. See also Figure 8—source data 1 and **Figure 8—source data 2**  Enrichment results of the genes in the consensus module (colored ‘turquoise’)

Genes (168): NOG, ALOX15, DMXL2, GNA11, FXYD7, B9D1, ZNF317, JAG2, WDR24, CA7, ABCA3, NANP, PANK2, SPRY3, KLHL1, B4GALT6, PRPSAP1, RAB15, CLIP3, RAB39B, RAB40A, PHF20, DNAJC5, SIM2, MAGEL2, ADCYAP1, SMIM45, GATC, DOC2A, STS, SLC35E4, CFAP61, TXNDC16, ATP1A3, TMEM186, MAPK6, CIPC, TM9SF2, USP10, MAP1S, PYGB, CIAPIN1, PMM2, ALKBH6, RTBDN, AIRE, VAPB, CHD3, IFNAR1, CNFN, GPR137C, CHMP1B, EDN3, SYNE4, CCDC177, ARVCF, MPND, GSK3A, CHODL, NOS2, GNB1L, UBE2S, NDRG3, TRAP1, RDH12, PNMA6A, SLC30A4, YPEL2, UNKL, ZNF77, SOCS7, EIF3C, BBC3, SPIN2B, VSIG10L, AHSA1, HEXIM2, PNCK, RAD51, RDH11, SRRM4, TBKBP1, TASP1, MIEF2, SYN3, DDX3Y, RAD23A, KCTD4, SLC43A2, RASL10B, RNF24, ZNF229, INSYN1, GNAO1, ALG12, WDR25, SUGT1, ABCC1, DRG2, ZSCAN18, CABLES2, SLC66A2, MAP7D2, SHC2, SLC16A8, FANCA, DGCR2, PAK5, SEZ6L2, GLS2, DEPDC5, CHRNA4, CYP2A6, ZNF780A, LANCL3, CLPTM1, ZSCAN5A, SLC32A1, HLCS, TMOD2, COCH, MINAR1, MAGED4B, COG1, CABP7, DYRK1B, ASGR1, FNDC3A, CHAF1B, PDZD9, KCNB1, P2RX5, SEH1L, OGFOD1, SACK1D, FLOT2, INO80C, TMEM255A, GALR2, ZNF541, MED31, FAM171A2, OSBP2, FXR2, TK1, CD99L2, RPTOR, PPHLN1, ATP2A3, ZIK1, CSNK1G1, RBBP7, MLX, PIGT, KREMEN2, TP53BP1, SAMD14, TANGO2, SYNJ1, ZFP90, TMEM229B, TM9SF4, UBE2G1, ZSCAN22, ZFP3, CCNF, MOV10L1, P2RX6
Column: elife-70779-fig8-data2.xlsx-Raw_enrichment_results-Unnamed_1293
Caption: of the adjusted p-value of each term. See also Figure 8—source data 1 and **Figure 8—source data 2**  Enrichment results of the genes in the consensus module (colored ‘turquoise’)

Genes (168): ALKBH1, BCL2L10, GART, RTN4R, MYBBP1A, CFAP410, DOC2A, BICDL2, APP, OSBP2, RILP, ZNF382, TLE6, CLCN7, STRN3, PCCA, EIF1AX, UBXN6, CAMKK1, MPPE1, RNMT, PHLDB3, C17orf100, MOV10L1, ZNF584, MADCAM1, KCNN1, DSN1, BAIAP2, GNPNAT1, USP9Y, DNASE1L1, CIT, LSM14B, SPNS2, GNAS, SEPTIN3, EEF2K, PSMC4, ACTN1, C1GALT1C1, ZNF529, SHROOM2, GPR137C, WFDC2, INSM1, PNMA6F, DNAJC28, GINS1, CLTCL1, MEIS3, CIC, PPP1R9B, AMFR, PRRG3, NUP88, BCAS4, CCNF, PMM2, REPS2, YWHAH, GEMIN7, RNF157, ZNF512B, TANGO2, CDH3, BOLA2, FBXL16, ZNF551, RRAD, INPP5J, ZNF180, CNMD, CABP1, MAP1A, PTGES3, PRICKLE1, GLTPD2, ERICH6B, ACTR5, TEDC2, UBE2O, YBX2, EPOP, GRIK5, TOM1, HLCS, STOML1, BEGAIN, USP7, MAP3K10, RAB9B, PGS1, XK, SPIRE2, MAST1, ARNT2, PANX2, ZNF544, ASB12, CCDC106, CCDC157, GPHN, NOMO3, FAM156A, ZNF649, MEIOC, MRPL10, ALKBH6, EPB41L1, MACROD2, CDADC1, KCNAB3, RETREG3, ZFY, LPIN2, ADCY9, KCNQ2, CTXN2, RAB37, NLK, NDN, TLCD3B, ZNF74, ARL2BP, DYRK1A, DHX40, ZSWIM9, ARG2, SLC39A6, RBFA, ADRA1D, BAIAP2L2, ZNF559-ZNF177, DHRS13, PTPRT, RNF24, KIAA0513, EFNB3, ZDHHC22, MCTS2, LEO1, CELF5, RTL10, POLR2C, MZT1, SLC7A4, CYP2A7, PIF1, GID8, TVP23B, RNF112, DGKE, SIM2, PDZD4, CCL3, MYO15A, DMKN, LYSMD2, SNAP25, ZNF582, GCHFR, NACC1, NUDT14, SLC8A3, C20orf203, FMNL1, GAREM1
Column: elife-70779-fig8-data2.xlsx-Raw_enrichment_results-Unnamed_1294
Caption: of the adjusted p-value of each term. See also Figure 8—source data 1 and **Figure 8—source data 2**  Enrichment results of the genes in the consensus module (colored ‘turquoise’)

Genes (165): TTC9B, DOK4, RNF215, XYLT2, ZNF567, ASGR1, DLGAP4, AKAP1, ZNF382, ESCO1, TLNRD1, TMEM191C, TSPYL2, NRXN3, ZNF213, SUMO3, SYTL5, CYGB, TLE5, CES3, PAFAH1B3, DLGAP1, KPNA3, ADRA1D, L1CAM, GSE1, ZFP92, PTRH2, SCARF2, GNPNAT1, RPA1, NEURL4, MAPK3, TUBG1, PACSIN2, ISM1, TMOD2, PROSER3, TCF25, SEMA6B, PPIP5K1, ASXL3, KCTD2, SACK1G, CLCN4, GART, RDH11, SCML2, LASP1, DDX3Y, TCEA2, NSDHL, CNKSR2, ARVCF, TLCD3B, TMEM143, ADNP, ZNF667, EIF4ENIF1, PVALEF, MOCOS, RHOV, FARSA, DYRK1A, B9D2, IGSF5, HAPSTR1, TIMP2, ADAM21, ZNF74, PVR, SLC8A2, PJA1, HLCS, ISLR2, SIAH3, POLR3E, TMEM184B, PCDH8, RFPL2, PPP1R16B, RADX, SMARCA1, SRC, UNC119B, RASD2, SEPTIN5, NANP, MAP3K14, MAPK6, ZNF132, EPN1, SNRPN, GNG13, PPP1R37, DENND6B, GGNBP2, NAPB, CHD3, KLF5, NECAB3, SP6, MAPK8IP3, TANGO6, TMEM97, RPAIN, PCSK2, PUS7L, ALOX15, TBC1D24, ADNP2, ATP6AP1, CCDC188, CHRNA4, C17orf107, SLC12A1, CORO7, ZNF426, INPP5J, ERVK3-1, POLRMT, CX3CL1, PRPSAP1, TPX2, PRIM1, MAST3, PRNP, FBXO31, EEF1A2, NUDT21, USP7, SS18L1, MYBBP1A, ZNF154, AFG3L2, ALOX12B, SLC5A3, ZNF575, EIF2S1, SLC47A1, ACOT8, NALCN, ATP2A3, AKAP6, TEDC2, DBF4B, DEDD2, IER2, BMP4, BICDL1, FZR1, DLK1, GNB5, SEZ6, ZNF546, HEMK2, ZNF615, GALNT16, TMEM63C, BTBD6, MAZ, MTFMT, ZNF529, ALKBH5, SRSF6
Column: elife-70779-fig8-data2.xlsx-Raw_enrichment_results-Unnamed_1295
Caption: of the adjusted p-value of each term. See also Figure 8—source data 1 and **Figure 8—source data 2**  Enrichment results of the genes in the consensus module (colored ‘turquoise’)

Genes (169): MAPK3, PDCD7, PRR14L, OPRL1, NGB, GID8, SYNGR4, AKAIN1, FSCN2, SEL1L, HTR2A, C2CD4C, XPNPEP2, CEP76, PRR19, CA4, MCTS2, MSL3, IGSF5, NPHS1, ACR, DSN1, GNA11, ZNF587B, UBE2L3, GDI1, TBC1D24, TTLL1, PNMA6A, KLHL22, EPN3, KATNB1, CACNA1A, DEPDC5, SLC39A9, VPS18, ZFP28, PLXDC1, ATP6V0C, FHOD3, ZNF48, ACTN1, PRNP, PRRT2, LEO1, PPP2R1A, RNF128, JPH3, SHFL, DNASE1L1, PRDM15, MEX3B, CRHR1, MYBBP1A, KCNAB3, ZSCAN5B, PITPNM3, BMP4, RAB35, UTY, HAS3, CES4A, ATP2B3, ZBTB45, SYNDIG1, MRM1, AKAP10, CALR, DDX3Y, TOMM40, SPPL3, MOCS3, RTN4R, ZNF567, BCL2L10, TIPE1, OLFM4, ZSWIM3, PIK3R2, LMAN1L, TMEM229B, MYO5A, POLR2C, UCHL3, DYRK1A, KPTN, PNPO, MC1R, SRP54, ADAM11, CDKN3, ATP1A3, MFSD12, GABRB3, CRIP2, SLC5A3, TRO, BFSP1, TUBG2, MED6, MARK4, TNK1, NPTXR, FGF14, VMA12, TMEM117, FGF22, ZNF829, EPX, STMN3, OGFOD1, UBE2O, KCNQ2, TOX2, DLEU7, TSPAN7, MINK1, SYN3, ZNF526, B9D1, DNAJA3, CCT8, PTCHD1, GRIN2A, RTN4RL1, MEIOB, ADARB1, NPIPA7, HAPSTR1, CACNA1H, CAMTA2, NNAT, RTL1, ZNF780A, IRGQ, SLC35D4, ZSCAN22, SLC23A2, SACK1D, MXRA7, ZNF780B, WDR76, CCNP, NONO, CANT1, ARMC7, CDR2, DOP1B, HRH3, KCTD17, OR1F1, SEC14L4, ARVCF, YBX2, PPP6R2, SDR9C7, GIT1, C16orf95, TM9SF4, SCARF2, ALOXE3, ALOX15, MAPRE2, DUT, NDUFAF5, MIEF2, RS1, FOXRED2, MAP1LC3A
Column: elife-70779-fig8-data2.xlsx-Raw_enrichment_results-Unnamed_1296
Caption: of the adjusted p-value of each term. See also Figure 8—source data 1 and **Figure 8—source data 2**  Enrichment results of the genes in the consensus module (colored ‘turquoise’)

Genes (166): EIF1AX, CCR10, TSPOAP1, CLPTM1, GABRA5, SYNGR3, GCH1, SIRT4, SARM1, FRMPD4, INO80C, TTC9, CDIP1, G6PD, SLC35G6, TEDC1, KCNJ6, PALM, NUP93, CHAC1, PDZD4, GRIK5, FLRT2, CHTF8, CTU2, PCBP3, ATP6V0C, KCNG1, ANGPTL6, ZNF829, TUBB3, CAMTA2, GDI1, DEPDC5, PTPRS, SUCLA2, RAD23A, ZFP3, PIP5K1C, USB1, C12orf43, ACACA, EEF1A2, RAB3A, ARG2, LOC102724594, TMSB4Y, CBX6, HSP90AA1, ACOT9, MAP3K10, HES7, ALOX15, PPP1R16B, ZNF74, CITED1, ZCCHC3, UBE2I, KLHL22, KIF3B, PTPRT, SMIM17, NSF, PLEKHD1, ARHGAP36, ZSCAN1, SLC9A5, CTSA, ZSWIM4, HEXIM1, KIAA0753, GGT7, FBXO31, SGSM2, GALNT16, LMO7, CDKN3, TRIM69, SEH1L, CACNA1G, CPLX3, HIPK4, TOM1, ATF7IP2, ALKBH6, RMC1, RNASEH2B, NEURL4, GDAP1L1, CNFN, SLC37A1, JPT1, USP22, RNF112, ENTPD6, CHAF1B, ELFN2, TMED8, PRDM15, DOK4, USP31, CBX8, LMTK3, CELF5, PLCXD1, LYPD5, NFE2L1, COPS2, TANGO2, KAT14, YPEL1, PCDH20, TSC22D3, SLC23A2, GRIK1, PTPRM, JMJD6, ZNF689, APPBP2, MAPK6, ZNF569, ZSCAN5A, ERCC2, PI4KA, GSK3A, ARHGDIA, MACROD2, CASK, SEZ6L2, CPEB1, GNB5, MINK1, SEC14L6, VSTM2L, NELL2, NAPA, TEX30, ALOXE3, ARPP19, ZNF585A, CDS2, DNAJC5, ZNF780A, KCTD17, INSM2, SLC6A4, GRIN2A, GID8, ZNF610, TIGD7, SBF1, PNMA6F, SYT4, MAGEH1, TTLL12, TVP23B, CACNB1, ZNF584, TAC3, HACD3, ZNF48, PDPK1, NPIPA9, SLC8A3, SHC2, YWHAH
Column: elife-70779-fig8-data2.xlsx-Raw_enrichment_results-Unnamed_1297
Caption: of the adjusted p-value of each term. See also Figure 8—source data 1 and **Figure 8—source data 2**  Enrichment results of the genes in the consensus module (colored ‘turquoise’)

Paper: PMC9005191 (part 109 of 167)
